Paper: PMC3965648
Source: Rummagene, which extracts columns of genes from supplementary tables. Genes are given as human symbols even where the study used another organism, and not in the table's order.

Column: v1.xml-Table_1-Gene_Symbol
Genes (14): CRYM, EGR2, FOLR3, MASP1, NLGN1, NLGN4X, OSTN, PLAAT1, SHMT1, SLITRK4, TDO2, THBS1, TNNT1, XRN2

Column: v1.xml-Table_2-Antibody_a
Genes (9): ASS1, CRYM, NLGN1, NLGN4X, PLAAT1, SHMT1, SLITRK4, TDO2, XRN2
